Source: Rummagene, which extracts columns of genes from supplementary tables. Genes are given as human symbols even where the study used another organism, and not in the table's order.

Genes (20): C1QTNF3 CMKLR2 COL10A1 COL14A1 CXCL1 CXCL2 CXCL6 CXCL8 FABP3 FOXQ1 INHBE MBP MEST MOB3B OGN SCRG1 SFRP2 TGM2 THBS4 TPD52L1
Column: pone.0145107.s002.docx-0-B_Top-ten_down-_and_up-regulated_genes_in_the_comparison_PAA-CAA_C_Top-ten_of_down-_and_up-regulated_genes_in_the_comparison_CAA-C
Caption: in Table 2 for P-C comparison (untreated patient versus untreated control cells) and in **S2 Table**  Top-ten down- and up-regulated genes.(DOCX)  Click here for additional data file

Genes (567): ABCA8 ABCC9 ABHD17C ABI3BP ABLIM3 ACKR3 ACP5 ACTC1 ACTG2 ACVR2A ADAM12 ADAM19 ADGRD1 ADH1B ADIRF ADORA2B ADRA2A AGT AGTR1 AHNAK2 AHR AHRR AK5 ALDH1B1 ALDH1L2 ALDH3A2 ALDH3B1 AMIGO2 ANGPTL1 ANGPTL2 ANKDD1A ANKRD28 ANKRD29 ANPEP ANXA3 APCDD1 APOL1 AQP1 ARHGAP22 ARHGAP28 ARHGAP29 ARRDC4 ASL ASNS ASPN ATF5 ATP23 B3GALT2 B3GLCT BCAT1 BCL11A BCL11B BHLHE41 BHMT2 BIRC5 BTD C11orf96 C1QTNF3 C3 CA12 CA13 CADM1 CADPS2 CAPG CARD16 CASP1 CAV1 CAVIN2 CBR3 CCDC102B CCN2 CCN4 CCN5 CD14 CD320 CD40 CD44 CD59 CD68 CD74 CD9 CDC20 CDC25B CDCA7 CDH11 CDH18 CDON CFD CHAC1 CIT CLDN11 CLEC11A CLEC12A CLEC2A CLEC2B CLEC3B CLGN CNN1 CNPY3 COBLL1 COL10A1 COL11A1 COL13A1 COL18A1 COL1A1 COL4A1 COMP CPED1 CPNE8 CPXM2 CRACD CRIP1 CRIP2 CRISPLD2 CRLF1 CSRP2 CST6 CSTF3 CTH CTSC CTSH CXCL1 CXCL2 CXCL5 CXCL6 CXCL8 DAB1 DACT1 DAPK1 DCN DDIT4 DDIT4L DDX3Y DENND2A DEPP1 DEPTOR DHCR24 DHRS3 DKK2 DKK3 DNAJC12 DNAJC6 DNALI1 DNASE1L1 DOK5 DPT DRC11 DSG2 DTNA DUSP1 DUSP4 DUT EBP ECM1 EDIL3 EFEMP1 EGFL6 EGR2 EHD3 EIF1AY ELAPOR2 ELFN1 ELN EMP1 EMP3 ENG ENPEP EPDR1 EPHA3 EPHA4 EPHX2 ETHE1 ETS2 EVI2A EXOSC6 EZR F10 F3 FABP3 FAM167B FAM180A FAM20A FBXL2 FBXO27 FGD6 FGF5 FHOD3 FKBP1A FMN1 FMOD FNDC1 FOS FOXC1 FOXF1 FOXL2 FOXL2NB FOXP1 FOXQ1 FUCA1 FXYD5 FZD4 FZD7 GALNT14 GALNT15 GATA6 GCH1 GCNT1 GDF5 GDF6 GFRA1 GINS1 GLDN GLIPR1 GLS GLUL GNB4 GPAM GPC4 GPC6 GPCPD1 GRHL1 GRIA1 GRP GXYLT2 H2BC5 HAPLN1 HCFC1R1 HLA-DPA1 HLA-DPB1 HLA-DRA HLA-F HMGA1 HMGCS1 HOMER3 HOXC10 HOXC11 HOXC9 HOXD10 HOXD11 HPCAL1 HS3ST3B1 HSPA12A HSPA2 HSPB3 HSPB7 HTR2A ID3 ID4 IGF1 IGF2BP1 IGFBP6 IGSF10 IKZF2 IL13RA2 IL6 INHBA INHBB INHBE INTU IRS1 ITGA3 ITGA6 ITGA7 ITPR1 IVNS1ABP JADE1 JAM2 JCAD JUN JUP KCND2 KCNE3 KCNE4 KCNH1 KCNJ2 KCNJ8 KCNS3 KCTD15 KIAA1217 KIAA1671 KIF26B KIRREL3 KLF4 KLF6 KLHL2 KRT18 KRT19 KRT34 KRT7 KRTAP1-5 LAMA4 LAMP3 LCTL LEPR LGR4 LHX8 LIMCH1 LMNA LNX1 LRRC15 LRRC17 LRRC2 LRRC8C LRRN4CL LSS LXN LY6E LY6K LYN MAB21L1 MAD1L1 MAF MAMLD1 MANBA MAP3K7CL MAP7 MASP1 MATN2 MBP MEDAG MEOX2 MEST MFAP3L MFSD6 MGP MLPH MMD MN1 MOCOS MOXD1 MREG MRGPRF MT1G MT1X MTHFD2 MYBL1 MYH2 MYLIP NAGPA NBL1 NCS1 NEDD1 NEDD4L NEXN NFIB NFKBIZ NHSL1 NIPAL3 NMB NPNT NPTX1 NREP NRM NT5E NTF3 NTHL1 NTN4 NTNG1 NUAK1 NUCB2 OAS3 OGFOD3 OGN OLA1 OLFML2A OSBPL5 OSBPL8 OSR2 P3H2 P4HTM PAM PAOX PAWR PCDH10 PCDH7 PCK2 PCOLCE2 PCP4 PDGFD PDGFRL PDPN PEAR1 PENK PHF19 PHLDA1 PHLDA2 PI16 PID1 PIMREG PKIG PLAUR PLCD1 PLEKHG1 PLEKHH2 PLP2 PLPP4 PLPPR4 PLXNA4 PLXNC1 PODXL PPAT PPL PPP1R14A PPP1R3C PRELP PRICKLE1 PRUNE2 PRXL2A PRXL2B PSAT1 PSEN2 PSG4 PSG5 PSPH PTER PTGDS PTGFR PTGS2 PTN PYCARD RAB38 RAB39B RAB7B RARRES2 RBIS RBP1 RDH10 REEP2 RETREG1 RFLNA RGCC RGMB RHOBTB1 RHOBTB3 RIN1 RIPOR2 RNF182 ROBO2 RPS4Y1 RSPO3 RUNX3 S100A3 S100A4 S1PR3 SAMD5 SBSN SCIN SCRG1 SDK2 SECTM1 SEL1L3 SELENBP1 SELENOP SEMA3A SEMA3B SEMA3D SERPINB2 SERPINE2 SERPING1 SESN2 SESN3 SETBP1 SFRP2 SGCD SGCG SGIP1 SGK1 SH3BGRL3 SH3BP2 SHISAL1 SIPA1L2 SIX1 SLC16A1 SLC16A4 SLC1A2 SLC27A1 SLC35B2 SLC37A4 SLC38A1 SLC38A4 SLC47A1 SLC7A14 SLC9A9 SMAGP SMTN SMYD3 SNRPA SNX24 SORBS1 SORBS2 SOX4 SOX9 SPESP1 SPON2 SQOR SRGN SRSF6 ST6GALNAC5 ST7L STAT4 STC1 STEAP1 STEAP2 STEAP3 STEAP4 STMN1 STMN2 SULF2 SVIL SYBU SYNE3 SYNGR2 SYNPO2 SYTL2 TAPBPL TBC1D2 TBC1D8 TBX1 TBX5 TBXA2R TCF7 TCF7L2 TECR TENT5C TFAP2C TFPI TGFBR3 TGM2 THBS4 TIMP3 TJP2 TLE1 TM4SF20 TMEM158 TMEM187 TMEM35A TMEM65 TMSB15A TMT1A TMTC1 TNC TNFAIP6 TNFRSF11B TNFRSF19 TNFRSF21 TOM1L1 TPD52L1 TPM1 TRIB3 TRIL TRPV2 TSC22D3 TSHZ2 TSPAN2 TSPAN4 TXNRD2 TYMS UBASH3B UCHL1 VCAN VIT VLDLR VWA8 WARS1 WNT5B WSB1 ZFP36L2
Column: pone.0145107.s001.xlsx-P-C-Suppl_Table_1_List_of_unique_genes_for_each_main_comparison
Caption: complete list of unique under-expressed and over-expressed genes in each comparison is provided in **S1 Table**  List of differentially expressed genes for each comparison.(XLSX)  Click here for additional data file

Genes (546): ABCA8 ABCC3 ACTG2 ACVR2A ADAM19 ADAMTS9 AGPAT4 AHR AIMP2 AJUBA AK4 AKAP13 AKNA AKR1C1 ALDH2 ANGPTL1 ANKRD37 ANLN ANP32E APCDD1 APOBEC3B APOL6 APOLD1 AQP1 AQP9 ARHGAP28 ARHGEF2 ARL4D ARMH4 ARRDC4 ASNS ASPM ASPN ASS1 ATF5 ATP2A2 ATP8B4 ATRX B3GALT2 BBC3 BCAR3 BCAS1 BCAT1 BCL2 BDNF BGN BIRC5 BIRC6 BNC1 BUB1 BUB1B C18orf54 C1QTNF3 C1QTNF6 C8orf58 CASP1 CBS CBX7 CCDC102B CCDC174 CCDC186 CCL2 CCNA2 CCNB1 CCNYL1 CCPG1 CDC25C CDC27 CDCA5 CDH11 CDH13 CDH2 CDK1 CDK6 CDKN2C CDKN3 CEBPG CENPA CENPE CENPF CENPK CENPM CENPW CEP350 CEP55 CES2 CHAC1 CHI3L1 CIT CITED2 CKAP2 CKAP2L CLCF1 CMKLR2 CNN2 CNTLN CNTN4 COL10A1 COL11A1 COL12A1 COL14A1 COL15A1 COL1A1 COL3A1 COL4A2 COL5A1 COL5A2 COL6A1 COLGALT2 COMT CPA4 CPM CPSF4 CSGALNACT1 CSK CSRP1 CSRP2 CSTA CXCL1 CXCL2 CXCL6 CYFIP2 CYP7B1 DBF4 DCLK1 DDIT3 DDIT4 DDX3Y DEPDC1 DESI1 DHRS3 DIO2 DIRAS3 DKK1 DKK3 DLGAP5 DMKN DOK1 DPH5 DPT DUSP1 DUSP4 DUSP6 DXO DYNLT5 ECSIT EDNRA EDNRB EEA1 EEF2 EGR2 EHBP1 EID3 EIF2S2 EIF4A1 EIF4EBP1 EIF4EBP2 ELAPOR2 ELN EMILIN1 ENOX1 EPAS1 EPM2AIP1 ESCO1 ESCO2 EVI2A EVI2B EXTL2 F3 FABP3 FADS3 FAM111A FAM111B FASTKD4 FBXL5 FGD6 FGF2 FHL1 FHL2 FKBP8 FKBP9 FLNA FLRT3 FMO1 FOS FOXD1 FOXQ1 FXYD5 G0S2 G2E3 GALNT1 GALNT15 GAMT GAS2L3 GAS7 GDAP1 GDF15 GFRA1 GNB4 GOT2 GPRC5B GPT2 GRAMD2B GRB10 GRIA1 GRIA3 GRINA GTPBP2 GUCY1A1 GUCY1B1 GULP1 H2AC20 HAPLN1 HAX1 HES1 HEXD HIRA HK2 HLA-DRA HMGA1 HMMR HS2ST1 HSPA9 HSPB3 HTRA3 IARS1 ID1 IFI16 IFI44 IGF1 IGFBP3 IGSF10 IL20RB IL31RA IL7 ILF3 INHBE INMT INSIG1 IQGAP1 IRAG1 IRS2 ITGA11 ITGA4 ITGAV ITIH5 KCNK6 KCNMA1 KCNMB2 KCTD12 KCTD15 KIAA0825 KIAA1217 KIF14 KIF15 KIF20A KIF2C KLF16 KLF2 KNL1 KREMEN1 KRT19 KRTAP1-5 LAMP3 LCTL LETMD1 LMCD1 LONP1 LOXL2 LPAR6 LRIG1 LRRC15 LRRC28 LRRC49 LTBP3 LURAP1L LYPD6B LYRM4 MAF MAML3 MAMLD1 MAN1B1 MAP7 MARCHF4 MASP1 MBP MBTD1 MDK MEGF6 MEOX2 MEST MIB2 MINDY2 MIS18BP1 MKI67 MKNK2 MKRN2 MMP27 MOB3B MOCOS MORN4 MT1F MTFR2 MTHFD1L MTHFD2 MTUS1 MXI1 MYCBP MYH9 NADSYN1 NBL1 NCALD NCAPG NCAPH NDC80 NEK2 NEURL1B NFATC2 NFE2L1 NGF NHLRC1 NIBAN1 NID2 NKD2 NME5 NOX4 NPNT NREP NSMAF NUSAP1 OAS3 OGN OIP5 OLFML2B OMD OSBPL6 OSR2 OXR1 OXTR P4HA1 PABPC4 PAGR1 PAMR1 PAPPA PARPBP PBK PCK2 PCLAF PDE7B PDGFD PDGFRA PDGFRL PDLIM4 PDP1 PDPN PDXDC1 PEMT PFN2 PHACTR3 PHGDH PHKA2 PHLDB2 PIGG PIK3R1 PIK3R3 PKM PKP4 PLA2G4A PLAGL1 PLCB1 PLSCR3 PLXDC1 PLXNC1 PMEPA1 PMS1 POGLUT2 PRC1 PRRX1 PSAT1 PSMF1 PSPH PTBP2 PTGDS PTGER3 PTGER4 PTX3 PYGB QPRT QTRT1 RAB24 RACGAP1 RAD51AP1 RAP2B RBPMS RCAN1 RDH10 RETREG1 RGCC RGS4 RIPK3 RMDN2 RMND1 RNF144A RNF144B RNF187 RNF41 ROBO2 RORA RPGR RPL32 RPL37 RPS29 RPS6KA2 RRM2 RSL1D1 RSPO3 RTN4 RUBCNL SACK1D SAMD5 SAMHD1 SCD SCRG1 SEL1L3 SEMA3B SERPINB7 SERPINE1 SESN2 SETD2 SFRP2 SGMS2 SGO2 SH3BGR SHCBP1 SHISA5 SHMT2 SHOX2 SIKE1 SINHCAF SIRT5 SKA1 SKI SLC1A2 SLC1A3 SLC1A4 SLC1A5 SLC22A15 SLC25A37 SLC27A5 SLC2A1 SLC3A2 SLC40A1 SLC47A1 SLC6A9 SLC7A11 SLC7A5 SLF1 SMARCA2 SMC2 SMC4 SMIM11 SMOC2 SON SPACA9 SPAG5 SPARC SPC24 SPC25 SPON1 SPRY1 SSX2IP ST6GALNAC4 ST6GALNAC5 STC1 STEAP4 STMN2 SULF1 SYBU SYNE2 SYNPO TAFA5 TCEA1 TCEA2 TCERG1 TCF4 TDO2 TENT5C TFRC THBS1 THBS3 THBS4 TIMM44 TIMP3 TMEM134 TMEM171 TMEM267 TMSB15A TMT1A TMTC3 TNC TNFRSF10D TNFRSF11B TNFSF4 TOP2A TPD52L1 TRIB3 TRIL TRIM16 TRMT1 TSPAN13 TTC3 TTK TUBE1 TXNRD1 UBE2C ULBP1 UPF1 VCAN VEGFA VEPH1 VLDLR VSNL1 WARS1 WDHD1 WDR45B WDR74 WFDC1 WIPF1 WNT2 WWTR1 XPOT YARS1 ZC3H11A ZC3H8 ZCWPW1 ZKSCAN1 ZKSCAN2 ZNF106 ZNF213 ZNF367 ZNF396 ZNF419 ZNF436 ZNF581 ZNF608 ZWILCH
Column: pone.0145107.s001.xlsx-PAA-P-Unnamed_0

Genes (616): ABAT ABCA6 ABCA8 ABCC3 ABI3BP ACAD11 ACKR3 ACTC1 ACTG2 ADAM12 ADAM19 ADAMTS6 ADH1A ADH1B ADIRF AGT AGTR1 AHR ALDH3B1 AMD1 ANLN ANXA3 AOX1 APCDD1 APOBEC3A APOBEC3B AQP1 ARG2 ARHGAP22 ARHGAP28 ARHGAP29 ARL4A ARRDC3 ASAP2 ASNS ASPM ASPN ASS1 ATF5 ATP23 ATP2B1 ATP2B4 ATP8B4 AURKA AXIN2 B3GALT2 B3GLCT B4GALT6 BBX BCAT1 BCL11A BCL11B BGN BHLHE40 BHMT2 BIRC5 BMP2 BMP2K BNC1 BUB1 BUB1B C11orf87 C11orf96 C1D C1QTNF3 C1QTNF5 C1QTNF6 C8orf34 CA12 CADM1 CADPS2 CALR CARD16 CARD6 CAV1 CAV2 CAVIN2 CBS CCDC102B CCDC152 CCN4 CCN5 CCNA2 CCNB1 CCND1 CCND2 CCNE2 CD44 CD47 CD82 CD9 CDC20 CDC25B CDC45 CDC50B CDC6 CDCA2 CDCA3 CDCA5 CDCA7 CDH13 CDH18 CDK1 CDKN3 CELF2 CENPA CENPF CENPK CENPM CENPN CENPU CEP55 CEP70 CEP78 CGREF1 CHAC2 CHAF1A CHPT1 CHST2 CHST7 CILP2 CIP2A CKAP2 CKAP2L CKB CKS1B CLCN5 CLDN11 CLEC12A CLEC2A CLEC2B CLEC3B CLIC2 CLK1 CLU CNTN4 COBLL1 COL10A1 COL11A1 COL14A1 COLGALT2 COMP CPED1 CPNE8 CRIP1 CRIP2 CRISPLD2 CSGALNACT1 CSRP2 CST6 CTH CTNNAL1 CTSC DACT1 DAPK1 DCBLD2 DCN DDIT4 DDX3Y DENND2A DEPDC1 DEPTOR DHFR DHRS3 DIAPH3 DIO2 DIRAS3 DKK2 DKK3 DLGAP5 DNAJC6 DNAJC9 DNALI1 DOK5 DPT DRAM1 DRC11 DSEL DSG2 DTL DTNA DUSP1 DUSP6 E2F8 EFCAB14 EFNB2 EFNB3 EGFL6 EHD3 EIF1AX EIF4EBP1 EMB EMP1 ENPEP EPB41L1 EPDR1 EPHA4 EPHX2 ESCO2 ETS2 EVI2A EZR FABP3 FAM111A FAM111B FAM20A FANCI FBXL2 FBXO27 FBXO5 FEN1 FGD6 FGF2 FGF5 FHL1 FKBP1A FKBP5 FLRT3 FMO1 FNDC1 FOXF1 FOXL2 FOXL2NB FZD4 GALNT14 GALNT15 GALNT6 GAS2L3 GAS7 GCNT1 GDF10 GDF5 GDF6 GFRA1 GINS1 GINS2 GINS3 GINS4 GLDN GLIPR1 GLIS3 GPC4 GPD2 GRHL1 GRIA1 GRIA3 GRP GSTCD GSTM1 GSTO2 GSTT1 GSTT2 GTF2F2 GTSE1 GXYLT2 HAPLN1 HAS2 HELLS HLA-DPA1 HLA-DPB1 HLA-F HMCN1 HMMR HOXC10 HOXC11 HOXD10 HPCAL1 HSD17B14 HSPA1A HSPA1B HSPA2 HSPB3 HSPB7 HSPB8 ID3 ID4 IFI44L IFIT1 IFIT2 IGF2 IGF2BP1 IGFBP5 IGFBP6 IGSF10 IL7 INHBA INHBB INPP4B ISLR ITGA3 ITGA4 ITGA6 ITGA7 ITIH5 JUN KCND2 KCNE4 KCNJ8 KCNK1 KCNMA1 KCTD15 KDM7A KIF14 KIF15 KIF18A KIF20A KIF23 KIF26B KIF2C KLF4 KNL1 KNSTRN KRT19 KRT34 KRTAP1-5 LEPR LMNB1 LMO3 LNX1 LRRC15 LRRC17 LRRC2 LRRC32 LRRC8C LRRN4CL LXN LY6K LYN MAB21L1 MAD2L1 MAF MAFB MANBA MANEA MAP2K6 MAP3K7CL MAP7 MASTL MBNL1 MCM3 MCM4 MCM8 MEDAG MEOX2 MEST MFAP3L MFSD6 MGP MIS18A MIS18BP1 MKI67 MKNK2 MLPH MMD MMP1 MMP3 MN1 MOB3B MOCOS MSX1 MTFR2 MTHFD2 MX1 MYBL1 MYCBP MYH2 MYLK MYO1E NALF1 NBL1 NCAPG NCAPG2 NCAPH NCEH1 NCKAP5 NDC80 NECTIN3 NEDD4L NEK2 NETO2 NEURL1B NFATC1 NFIB NIPAL3 NKD2 NOTCH2 NPNT NPTX1 NR4A3 NT5E NTF3 NTN4 NTNG1 NUAK1 NUF2 NUPR1 NUSAP1 OAS3 OGN OIP5 OLA1 OLFML2A ORC6 OSR2 P3H2 P4HA3 PABPC4L PBK PCDH10 PCDH7 PCK2 PCP4 PCSK9 PDCD1LG2 PDE4DIP PEAR1 PENK PHACTR1 PHF19 PHGDH PHLDA1 PHLDA2 PI16 PIK3R1 PIMREG PLAAT4 PLCB4 PLEKHH2 PLK2 PLPP4 PLPPR4 PM20D2 PMAIP1 PMEPA1 PODXL POLE2 PPARGC1A PPFIBP1 PPL PPP1R3C PRC1 PRDM8 PRELP PRICKLE1 PRIM2 PRUNE2 PSAT1 PSD3 PSEN2 PSG1 PSG4 PSG5 PSMC3IP PSMD5 PSPH PTGDS PTGER3 PTGIS PTGS2 PTHLH PTN PTTG1 RAB38 RAB3B RAD51AP1 RARRES2 RASL11B RDH10 REPS2 RETREG1 RFC3 RFC5 RGMB RHOBTB3 RIPOR2 RMI2 RNASEH2A RNF182 ROBO2 RPS4Y1 RRM2 RUNX1 RUNX3 RXFP1 S1PR3 SACK1D SAMD5 SAMD9L SAP30 SAPCD2 SCIN SCOC SCRG1 SDK2 SEL1L3 SELENOP SEMA3A SEMA3D SEMA5A SEPTIN6 SERP2 SERPINB2 SERPINE2 SFRP1 SFRP2 SGO2 SH2B3 SH3BP2 SH3PXD2A SHCBP1 SHISAL1 SHMT2 SIPA1L2 SKA1 SKA3 SLC16A4 SLC1A5 SLC22A4 SLC38A1 SLC38A4 SLC3A2 SLC4A4 SLC6A6 SLC7A11 SLC7A14 SLC8A1 SMAGP SMC2 SMCO4 SOCS2 SOD2 SORBS2 SOX9 SPAG5 SPC24 SPC25 SPON1 SRGN SSTR1 ST6GAL2 ST6GALNAC5 STAT4 STC1 STC2 STEAP3 STEAP4 STMN1 STMN2 STS SVIL SYNM SYNPO2 SYT14 TACSTD2 TAFA2 TBX1 TBX5 TCF19 TENT5C TFAP2C TFPI TFPI2 TFPT TGFB3 TGM2 THBS4 TIMELESS TIMP3 TIPARP TJP2 TK1 TLE1 TMEM123 TMEM158 TMEM245 TMEM35A TMEM47 TMSB15A TMTC1 TNFRSF11B TNFRSF19 TNFRSF21 TOM1L1 TOP2A TPD52L1 TPM1 TPM2 TPX2 TRIB2 TRIB3 TRIL TRIP13 TRPV2 TSC22D3 TSHZ2 TTK TYMS UBASH3B UBE2C UCHL1 UHRF1 VCAM1 VEPH1 VIT VSIR WARS1 WNT5B YARS1 ZDHHC14 ZFP36L1 ZNF367 ZNF436 ZNF469 ZNF880 ZWILCH ZWINT
Column: pone.0145107.s001.xlsx-PAA-CAA-Unnamed_0

Genes (1063): AARS1 ABCA6 ABCA8 ABCB4 ABCC3 ABCC6 ABCC9 ABCE1 ABHD5 ABRAXAS1 ACAT2 ACP5 ACSF2 ACSS2 ACTC1 ACTR2 ACVR2A ACYP1 ACYP2 ADAM12 ADAMTS1 ADAMTS5 ADCY4 ADGRD1 ADGRG6 ADIRF ADM2 AFAP1 AGPAT4 AHNAK2 AHR AIMP2 AJUBA AK4 AK5 AKAP12 AKAP13 AKAP7 AKIRIN1 AKNA AKR1A1 AKR1C1 AKR1C2 AKR1C3 ALAD ALCAM ALDH1A3 ALDH2 ALDH3B1 ANG ANGPTL1 ANGPTL2 ANKRD10 ANKRD28 ANKRD37 ANP32E ANPEP ANXA3 ANXA6 AOX1 AP4E1 AP5Z1 APCDD1 APOBEC3A APOBEC3B AQP1 ARAP1 ARHGAP28 ARHGAP5 ARHGAP6 ARHGDIA ARHGEF2 ARHGEF25 ARL4A ARL4D ARMC9 ARMCX1 ARMH4 ASNS ASPM ASS1 ASTN2 ATAD1 ATF5 ATP1B1 ATP2B1 ATP6V0D1 AXIN2 B3GALT2 B3GALT4 BBX BCAS1 BCAT1 BDNF BEND3 BEX1 BGN BHLHE22 BHLHE41 BIRC5 BMI1 BMP1 BMP2K BMP4 BMP6 BNC1 BNC2 BNIP3 BNIP3L BOC BPHL BRIX1 BTF3L4 BYSL C11orf87 C1GALT1 C1QTNF3 C1QTNF5 C1QTNF6 C6orf62 C8orf34 CADM1 CALHM6 CALR CAMK2N1 CANX CAPG CASP1 CBS CCDC102B CCDC152 CCDC50 CCDC8 CCL2 CCL7 CCN1 CCN5 CCNB1 CCNB2 CCND1 CCND2 CCNE2 CCPG1 CCSER2 CCT5 CD276 CD9 CD99 CDC20 CDC25B CDC42EP3 CDC50B CDC73 CDH11 CDH13 CDH18 CDH2 CDK5RAP2 CDKN3 CDON CEBPA CEBPG CELF2 CENPA CENPE CENPF CENPV CEP135 CEP85L CERCAM CFAP97 CGREF1 CGRRF1 CHAC1 CHST2 CIART CILP2 CIT CITED2 CKS1B CLCN5 CLCN6 CLEC11A CLEC2B CLGN CLIC2 CLIP1 CLK1 CLTCL1 CLU CMKLR2 CNKSR2 CNN2 CNPY4 COL10A1 COL12A1 COL13A1 COL14A1 COL1A1 COL4A1 COL4A2 COL6A1 COL6A3 COL8A2 COMMD4 COMP COMTD1 COPE CPA4 CPB1 CPM CPNE1 CPXM2 CRABP2 CREG1 CRIM1 CRIP1 CSRP2 CSTA CSTF3 CTPS1 CTSK CUBN CXCL1 CXCL2 CXCL3 CXCL5 CXCL6 CXCL8 CYS1 CYTH3 CYYR1 DAB1 DACT1 DARS1 DBI DBP DCLK1 DCN DCUN1D4 DDAH1 DDIT4 DDIT4L DDX10 DDX21 DDX39A DDX3Y DENND2D DENND3 DESI1 DHCR24 DHRS3 DIO2 DKK1 DLGAP5 DNAJB9 DNAJC3 DNM1 DNM1L DNM3 DPH5 DPM3 DPT DPYSL3 DRAM1 DRC8 DTWD1 DUSP1 DUSP4 DUSP6 DYNC1H1 DYSF EBP ECM1 EDEM1 EDEM2 EEF1A1 EEF1E1 EEF2 EEF2K EEIG2 EEPD1 EFEMP1 EFHD1 EFNB2 EFNB3 EGR1 EGR2 EIF1B EIF3C EIF4EBP1 EIF5 ELAPOR2 ELL2 ELL3 ELOVL4 ELOVL6 EMC1 EMILIN1 EMP1 ENAH EPAS1 EPHB3 EPM2AIP1 ERG28 ETV1 EVA1A EWSR1 EXOSC6 EXOSC8 EZR F10 F3 FABP3 FADS2 FADS3 FAM107B FAM110B FAM167A FAM180A FAR2 FARS2 FAXDC2 FBXL5 FDFT1 FDPS FGD6 FGF2 FHL1 FHL2 FICD FKBP11 FKBP1A FKBP1B FKBP5 FKBP9 FMN1 FMNL2 FMO1 FN1 FNDC4 FNIP1 FOCAD FOS FOSL2 FOXC1 FOXD1 FOXM1 FOXQ1 FRAS1 FXN FYCO1 FZD6 FZD8 G0S2 GABBR2 GADD45B GALNT1 GALNT5 GAS1 GATA2 GATA6 GATD1 GCH1 GCLM GCNT1 GDAP1 GDF10 GDF11 GDF15 GDF6 GET4 GFRA1 GGH GLA GLB1L GLMP GLRX2 GLS GM2A GNAQ GNPDA1 GOLGA8A GPAM GPCPD1 GPD2 GPNMB GPR153 GPR68 GPRC5B GPSM2 GPT2 GRHL1 GRIA1 GRPEL2 GSAP GSN GSTA4 GTPBP2 GUCY1A1 GUCY1B1 GUK1 GULP1 GXYLT1 GXYLT2 H2AC11 H2AC18 H2AC20 H2AC6 HABP4 HAPLN1 HAS2 HCFC1R1 HDAC5 HIF1A HINT3 HK2 HLA-E HLA-F HLX HMCN1 HMGCR HMGCS1 HMMR HMOX1 HNRNPA3 HRH1 HS1BP3 HSD17B14 HSD17B7 HSD3B7 HSP90B1 HSPA13 HSPA5 HSPA9 HSPB7 HSPB8 HSPH1 HTR2A HTRA3 HUNK HYOU1 IARS1 ICE2 ID1 ID2 ID4 IDI1 IER3 IFFO1 IFI27 IFI35 IFI44 IFI6 IFIH1 IFITM1 IFNGR2 IFT70A IGF2 IGFBP3 IGFBP5 IGSF10 IL15 IL17RD IL18R1 IL20RB IL6 IL7R INF2 INHBE INMT INPP4B INSIG1 IRS2 IRX3 ITGA3 ITIH5 ITPR1 ITSN1 IVNS1ABP JADE1 JCAD KAT2B KBTBD3 KCNE3 KCNH1 KCNJ2 KCNJ8 KCNMA1 KCNMB2 KCNS3 KCTD15 KCTD7 KIAA0930 KIAA1217 KIF1B KIF20A KIF2A KIFAP3 KLF13 KLF2 KLF6 KLHDC3 KLHDC8B KLHL24 KLHL27 KLHL5 KNL1 KREMEN1 KRT18 KRT7 KRTAP1-5 LAMA1 LAMP3 LAMTOR4 LARP6 LBH LDLR LEPR LGR4 LMCD1 LMNA LMO4 LNPK LONP1 LOXL2 LPAR6 LPCAT3 LPIN1 LRIG1 LRP12 LRRC15 LRRC17 LRRC32 LRRC49 LRRN4CL LSS LUM LURAP1L LY6E LYPD6 LYPD6B LYST MACIR MAF MAFB MAGED4 MAK16 MAML3 MAMLD1 MAN1C1 MANF MAP2K1 MAP3K6 MAP7 MAP9 MAPRE2 MARCHF2 MARCHF4 MASP1 MBP MCTP2 MCUB ME1 MEDAG MEF2C MEST MFAP2 MFHAS1 MGP MGST3 MICA MIS12 MITF MKI67 MKNK2 MLPH MMAB MMP11 MMP19 MMP27 MOB3B MOB3C MOCOS MOXD1 MREG MRTO4 MT1F MT1G MTHFD1L MTHFD2 MTHFR MTUS1 MVD MVP MX1 MXD4 MXI1 MYBL1 MYC MYCBP MYLK MYO10 MYO6 N4BP2L1 N4BP2L2 NAA15 NABP1 NANOS1 NARS1 NAV2 NCALD NDRG1 NDRG4 NDST1 NEDD1 NEK6 NETO2 NEU1 NFASC NFATC4 NFKBIZ NGF NHSL1 NIBAN1 NINJ2 NKD2 NLN NMT2 NOD1 NPAS2 NPAS3 NPC2 NPNT NPR3 NPTX1 NRCAM NRG1 NRIP3 NRN1 NSD2 NTM NTN4 NUCB2 NUSAP1 NYNRIN OAS3 ODC1 OGN OLFM1 OLFML2A OLFML2B OMD ORMDL1 OSBPL11 OSBPL5 OSBPL6 OSBPL8 OSR2 OXTR P3H3 P4HA1 P4HA3 PABPC1L PABPC4 PALLD PALM2AKAP2 PAM PAPPA PAWR PBX3 PCDHA1 PCGF5 PCK2 PCLAF PCSK9 PDCD1LG2 PDE7B PDGFRL PDK1 PDLIM4 PDPN PDSS1 PDXDC1 PDXK PEAR1 PER2 PER3 PEX39 PFN2 PGAP1 PGGT1B PHACTR3 PHETA2 PHF19 PHF20L1 PHGDH PHLDA1 PHYHD1 PIM1 PITX2 PKIG PKM PLA2G4A PLAAT4 PLAGL1 PLAT PLCB1 PLOD2 PLPP4 PLSCR1 PLXDC1 PLXNC1 PMAIP1 PMEPA1 PMP22 PMS1 PMVK PNMA8A PNO1 PODN PODXL POGLUT2 POLR1E POLR2L POPDC3 POR PPP3CA PPT1 PRDM2 PRNP PRRT2 PRRX1 PRUNE2 PSAT1 PTAR1 PTBP2 PTBP3 PTCH1 PTER PTGDS PTGER2 PTGER3 PTGER4 PTGFR PTGS2 PTHLH PTN PTP4A1 PTPRG PTTG1 PTTG1IP PTX3 PVR PYCARD QPRT R3HCC1L RAB11FIP2 RAB39B RAB3B RAB42 RAB7B RAET1G RALY RASL11B RASSF1 RASSF2 RBAK RBBP8 RBPMS RCAN1 RCAN2 RDH10 REEP2 REPS2 RETREG1 RGCC RGS20 RGS3 RGS4 RHOJ RIOX2 RIPK3 RMDN2 RMI1 RNF141 RNF144A RNF144B RNF187 RNF213 ROBO2 ROR1 RORA RPGR RPL32 RPL34 RPL37 RPS14 RPS29 RRAS2 RRS1 RSL1D1 RSPO1 RSPO3 RTN3 RTP4 RTTN RUBCNL RUNX1 RWDD4 S100A4 S1PR1 S1PR3 SAMHD1 SAMTOR SCAMP1 SCARA3 SCD SCFD2 SCOC SCRG1 SCRN1 SDC4 SEC11C SECTM1 SEL1L SEL1L3 SELENBP1 SEMA3A SEMA3C SEPHS2 SEPTIN6 SERP2 SERPINB7 SERPINE1 SERPINF1 SERTAD4 SESN2 SETDB2 SFRP1 SFRP2 SFXN3 SGCD SGCG SH2B3 SH3BGR SH3BP4 SH3PXD2A SHMT2 SIAH2 SIPA1L2 SIX1 SKA1 SLC16A1 SLC17A5 SLC1A2 SLC1A3 SLC1A4 SLC1A5 SLC22A15 SLC22A4 SLC25A37 SLC2A1 SLC33A1 SLC35B2 SLC35G1 SLC37A4 SLC38A1 SLC38A2 SLC38A4 SLC3A2 SLC40A1 SLC43A1 SLC43A3 SLC4A4 SLC6A9 SLC7A11 SLC7A5 SLC7A8 SLC8A1 SLC9A9 SLF2 SLFN5 SMCO4 SMOC2 SMTN SNAPC1 SNRPA SNX29 SOBP SOD2 SORBS2 SOWAHC SOX9 SPAG1 SPAG4 SPCS3 SPEN SPINT2 SPOCK1 SPON1 SPON2 SPRED1 SQLE SQOR SREBF1 SRP19 SRPRA SRPX2 SS18 SSTR1 ST3GAL1 ST6GAL2 ST6GALNAC5 STAC STARD7 STARD9 STAT1 STAU2 STC1 STC2 STEAP4 STK17A STMN1 STMN2 STON1 STRBP STT3B STX3 STXBP6 SUGCT SULF1 SYBU SYNE2 SYNE3 SYNPO SYNPO2 SYTL2 TAF13 TAF1D TAFA5 TAP2 TBC1D2B TCEA1 TCF4 TCF7 TCIM TCTN3 TENT5A TENT5C TFPI TFPI2 TFRC TGFB3 TGFBR3 TGM2 THAP10 THBD THBS1 THBS4 TIAM2 TIGD2 TIMM8B TIMP3 TK1 TMEM101 TMEM106B TMEM119 TMEM135 TMEM154 TMEM267 TMEM33 TMEM35A TMEM47 TMEM51 TMSB15A TMSB15B TMT1A TNFAIP3 TNFAIP6 TNFRSF10D TNFRSF11B TNFRSF14 TNFRSF21 TNFSF4 TNRC6B TOP2A TOX2 TP53RK TPD52L1 TPGS1 TPK1 TRIB2 TRIB3 TRIL TRIM16 TRIM52 TRMT6 TRPC4 TRPV2 TSEN15 TSPAN13 TSPAN2 TTK TUBE1 TUFT1 TWF1 TXNDC15 TXNDC16 TXNRD1 UAP1L1 UBE2QL1 UBE4B UBN2 UBXN2A UCHL1 UGCG UGGT2 ULBP1 UNC13B UNC5B UPF1 UQCRH UROD USP45 VEGFA VEPH1 VLDLR VPS35 VSIR VSTM4 VWA5A WARS1 WASF3 WDR1 WDR81 WFDC1 WNT11 WNT2 WNT5A WSB1 WWC1 WWC3 XPOT YAF2 ZBTB18 ZBTB20 ZC3HAV1L ZCCHC14 ZFHX4 ZFP36L2 ZFR ZFYVE26 ZNF106 ZNF239 ZNF326 ZNF37A ZNF385D ZNF436 ZNF608 ZNF616 ZNF655 ZNF800
Column: pone.0145107.s001.xlsx-CAA-C-Unnamed_0

Paper: PMC4686057
